Paper: PMC12181836
Source: Rummagene, which extracts columns of genes from supplementary tables. Genes are given as human symbols even where the study used another organism, and not in the table's order.

Column: 12964_2025_2281_MOESM1_ESM.xlsx-RJ_P_LP_germline_final-Gene_refGene
Genes (55): APC AR ASXL1 ATM BARD1 BLM BRCA1 BRCA2 BRIP1 CDC73 CDKN2A CSF1R CYP2C8 DNMT3A DPYD EGFR ERBB4 FANCA FANCC FANCD2 FGFR3 FH FOXL2 GATA3 GNAS IL7R JAK2 KMT2C KMT2D MLH1 MPL MRE11 MSH3 MSH6 MUTYH NF1 NOTCH3 NTHL1 NTRK1 PALB2 PMS2 PRKN RAD50 RAD51C RAD51D RECQL4 SDHA SDHB SDHC SF3B1 SLX4 TERT TP53 TSHR VEGFA

Column: 12964_2025_2281_MOESM2_ESM.xlsx-penetrance_category-High_Penetrance
Genes (42): ALK APC AXIN2 BAP1 BMPR1A BRCA1 BRCA2 CDH1 CDK4 CDKN1C CDKN2A DICER1 EPCAM FLCN GATA2 HRAS MEN1 MET MLH1 MSH2 NF2 PALB2 PHOX2B PMS2 PTCH1 PTEN RB1 RET SDHB SDHC SDHD SMAD4 SMARCA4 SMARCB1 SMARCE1 STK11 SUFU TERT TP53 TSC1 TSC2 VHL

Column: 12964_2025_2281_MOESM2_ESM.xlsx-penetrance_category-Moderate_Penetrance
Genes (23): AIP ATM BRIP1 CASR CDC73 CDKN1B CEBPA CHEK2 GREM1 HOXB13 MAX MITF NBN NF1 POLD1 POLE POT1 PRKAR1A RAD51C RAD51D SDHAF2 TMEM127 WT1

Column: 12964_2025_2281_MOESM2_ESM.xlsx-penetrance_category-Low_Penetrance
Genes (6): BARD1 CTNNA1 EGFR KIT PDGFRA RAD50

Column: 12964_2025_2281_MOESM2_ESM.xlsx-penetrance_category-Recessive_Conditions
Genes (6): DIS3L2 FH MSH3 NTHL1 RECQL4 WRN

Column: 12964_2025_2281_MOESM4_ESM.xlsx-543_gene_list-Unnamed_9
Genes (48): NTRK1 NTRK2 NTRK3 NUP85 NUP93 OTOS P2RY8 PALB2 PAPOLG PAQR8 PARP1 PAX5 PBRM1 PDCD1 PDCD1LG2 PDE6C PDGFB PDGFRA PDGFRB PDPN PGBD1 PIGF PIK3C2G PIK3CA PIK3CB PIK3CG PIK3R1 PIK3R2 PLCG2 PLEKHA1 PLEKHH2 PMS2 PNO1 POLD1 POLE PPARG PPHLN1 PPP2R1A PRDM1 PREX2 ZDHHC17 ZMYM4 ZNF2 ZNF367 ZNF711 ZNF805 ZNF91 ZZZ3

Column: 12964_2025_2281_MOESM4_ESM.xlsx-769_gene_list-Panel_gene_list
Genes (56): ABCA13 ABCA8 ABCB1 ABCC2 ABCC9 ABL1 ACADSB ACOT13 ADCY8 ADGRG6 AGAP1 AK7 AKT1 AKT2 AKT3 ALDH5A1 ALG9 ALK ALOX12B AMBRA1 AMER1 ANAPC7 ANKRD28 ANKRD46 ANO1 APAF1 APC APOL2 AQR AR ARAF ARHGAP26 ARHGAP4 ARHGAP6 ARHGEF12 ARHGEF3 ARID1A ARID1B ARID2 ARID4A ARID5B ARL13B ARL4A ARL6IP6 ARMC5 ASB11 ASH1L ASPH ASXL1 ASXL2 ATG3 ATG4C ATIC CATSPERT COA8 GCNA

Column: 12964_2025_2281_MOESM4_ESM.xlsx-769_gene_list-Unnamed_1
Genes (55): ATM ATP6V0A1 ATP6V0A2 ATP6V0A4 ATP6V0E1 ATP8A1 ATR ATRX AURKA AURKB AXIN1 AXIN2 AXL B2M BAP1 BARD1 BCAS1 BCL2 BCL2L1 BCL6 BCOR BIRC3 BLM BMPR1A BRAF BRCA1 BRCA2 BRD4 BRIP1 BRMS1L BRS3 BTF3 BTG1 BTK C22orf23 C5orf15 C8orf34 CAB39 CACNA1E CACNA2D1 CALD1 CALM2 CALR CARD11 CASP8 CAST CBFB CBL CBR3 CBR4 CCDC157 CCDC18 CCND1 CCND2 CPLANE1

Column: 12964_2025_2281_MOESM4_ESM.xlsx-769_gene_list-Unnamed_2
Genes (56): CCND3 CCNE1 CD274 CD40 CD74 CD79A CD79B CDA CDC73 CDCA8 CDH1 CDK12 CDK4 CDK6 CDK8 CDKL3 CDKN1A CDKN1B CDKN2A CDKN2B CDKN2C CDO1 CEBPA CEP120 CEP290 CFAP221 CFAP53 CHD1 CHEK1 CHEK2 CIC CLASP2 CLEC16A CLEC9A CNKSR3 CNOT8 COL15A1 COX18 CPS1 CREBBP CRKL CRLF2 CSF1R CSF3R CTCF CTLA4 CTNNB1 CTSC CUL3 CXCL8 CXCR4 CYBA CYFIP1 CYLD CYP19A1 MIA2

Column: 12964_2025_2281_MOESM4_ESM.xlsx-769_gene_list-Unnamed_3
Genes (56): CYP2B6 CYP2C19 CYP2C8 CYP2D6 DARS2 DAXX DCHS2 DDR1 DDR2 DDX19B DEPDC5 DHFR DIAPH1 DIAPH2 DICER1 DIS3 DLC1 DMXL1 DNAJC11 DNMT1 DNMT3A DNMT3B DOCK11 DOT1L DPP6 DPYD DSCAM E2F3 EBP EED EGFR EIF1AX EIF4E EIF4G3 ELFN1 ELMOD2 EML4 ENOSF1 ENSA EP300 EPCAM EPG5 EPHA3 EPHA5 EPHA7 EPHB1 EPYC ERBB2 ERBB3 ERBB4 ERCC1 ERCC2 ERCC3 ERCC4 ERG RIGI

Column: 12964_2025_2281_MOESM4_ESM.xlsx-769_gene_list-Unnamed_4
Genes (54): ABRAXAS1 ERI1 ERRFI1 ESR1 ETV1 ETV4 ETV5 ETV6 EWSR1 EXOSC8 EZH2 EZR FAM149A FAM161A FAM184B FANCA FANCC FANCD2 FANCF FANCG FAS FAT1 FBXO11 FBXW7 FGF16 FGF19 FGF3 FGF4 FGFR1 FGFR2 FGFR3 FGFR4 FH FLCN FLOT1 FLT1 FLT3 FLT4 FMNL2 FMO1 FMR1 FNBP4 FOXA1 FOXL2 FOXO1 FOXP1 FUBP1 FUS FXR1 GABRP GALNT12 GALNT14 GANC TENT5C

Column: 12964_2025_2281_MOESM4_ESM.xlsx-769_gene_list-Unnamed_5
Genes (55): GATA1 GATA2 GATA3 GIPC1 GLI1 GMEB1 GNA11 GNA13 GNAQ GNAS GPAT3 GPC4 GPM6A GRB10 GREM1 GRIK2 GRIN2A GSK3B GSKIP GSTA1 GSTM1 GSTP1 GUCY1A2 H1-2 H3-3A HAUS2 HAUS6 HCAR2 HDGFL3 HERC6 HEY1 HGF HLA-A HLA-B HLA-C HMCN1 HNF1A HNF4A HOMER1 HRAS HSD17B11 HSD3B1 HSPA1B HSPA4 HSPA5 HSPH1 HTT HYOU1 IARS1 ICOSLG ID2 ID3 IDH1 IDH2 IGF1

Column: 12964_2025_2281_MOESM4_ESM.xlsx-769_gene_list-Unnamed_6
Genes (56): CARMIL1 IGF1R IGF2 IKBKE IKZF1 IL10 IL13RA1 IL7R IMPG1 INHBA INPP4A INPP4B IRF4 IRF6 IRF8 IRS2 ITGAL JAK1 JAK2 JAK3 JUN KDM5A KDM5C KDM6A KDR KEAP1 KIAA1210 KIF5B KIT KLF4 KMT2A KMT2C KMT2D KPNA4 KPNB1 KRAS KTN1 LAMA3 LATS1 LATS2 LEPR LMO1 LNPEP LONRF3 LRP2 LRRC34 LYN MALRD1 MALT1 MAP2K1 MAP2K2 MAP2K4 MAP3K1 MAP3K13 MAP3K4 SANBR

Column: 12964_2025_2281_MOESM4_ESM.xlsx-769_gene_list-Unnamed_7
Genes (56): MAP4K3 MAP4K5 MAPK1 MAPKAP1 MAPKBP1 MARK1 MARK3 MAX MCL1 MDC1 MDM2 MDM4 MED12 MED12L MED14 MED19 MEF2B MEIS1 MEN1 MET METTL9 MITF MLH1 MLH3 MMP16 MMP3 MPL MRE11 MRPL19 MS4A13 MSH2 MSH3 MSH6 MTF1 MTF2 MTHFR MTOR MTR MTRR MUTYH MYADM MYB MYC MYCL MYCN MYD88 MYO10 MYOD1 MYOM1 MZT2A NAB1 NAB2 NAMPT NAPG NAV1 NBAS

Column: 12964_2025_2281_MOESM4_ESM.xlsx-769_gene_list-Unnamed_8
Genes (56): NBEAL1 NBN NCOA6 NCOR1 NEDD4L NEO1 NF1 NF2 NFE2L2 NFKBIA NFXL1 NKAP NKX2-1 NLRP7 NOTCH1 NOTCH2 NOTCH3 NOTCH4 NPM1 NR1I3 NR4A3 NRAS NRG4 NSD1 NT5C2 NTHL1 NTRK1 NTRK2 NTRK3 NUDT13 NUP85 NUP93 OSBP OTOGL OTOS P2RY8 PAK1 PAK5 PALB2 PAPOLG PAQR8 PARD6B PARP1 PARP2 PARP3 PARP8 PAX5 PBRM1 PDCD1 PDCD1LG2 PDE4D PDGFB PDGFRA PDGFRB PDPK1 PRKN

Column: 12964_2025_2281_MOESM4_ESM.xlsx-769_gene_list-Unnamed_9
Genes (56): PDS5A PFKP PGBD1 PGR PGRMC2 PHF20 PIGF PIK3C2G PIK3C3 PIK3CA PIK3CB PIK3CD PIK3CG PIK3R1 PIK3R2 PIK3R3 PIM1 PKHD1 PLCG2 PLEKHA1 PLEKHH2 PLXNC1 PMS1 PMS2 PNO1 POLA1 POLD1 POLE POSTN PPARG PPP1R21 PPP2R1A PRDM1 PRELID3B PREX2 PRKAR1A PRKCI PRKDC PRPF39 PRPF4 PTCH1 PTEN PTK2 PTPN11 PTPN4 PTPRD PTPRJ PTPRS PTPRT PURA RAB2B RABGAP1L RAC1 RAD21 RAD50 RAD51

Column: 12964_2025_2281_MOESM4_ESM.xlsx-769_gene_list-Unnamed_10
Genes (56): COP1 RAD51B RAD51C RAD51D RAD52 RAD54L RAF1 RALGAPB RAP2B RARA RASA1 RB1 RBM10 RBM27 RECQL4 REL RET RFC1 RHOA RHOT1 RIC1 RICTOR RIPK2 RIT1 RNF112 RNF19A RNF43 ROBO1 ROS1 RPF2 RPRD1A RPTOR RRM1 RRP1B RUNX1 RWDD1 RYBP RYR2 SASH1 SCOC SDHA SDHAF2 SDHB SDHC SDHD SEL1L3 SEMA3C SEMA3E SERTAD4 SETD2 SF3B1 SFXN4 SH2D1A SHQ1 SHROOM3 SIMC1

Column: 12964_2025_2281_MOESM4_ESM.xlsx-769_gene_list-Unnamed_11
Genes (56): SIPA1L2 SKA3 SLC13A1 SLC22A2 SLC25A13 SLC30A5 SLC31A1 SLC34A2 SLC35B1 SLC7A8 SLC9C2 SLCO1B1 SLCO1B3 SLIT1 SLX4 SMAD2 SMAD3 SMAD4 SMARCA4 SMARCB1 SMO SNX6 SOCS1 SOD2 SOX17 SOX2 SOX9 SPEN SPOP SRC SRSF3 SS18 STAB2 STAG2 STARD4 STAT3 STK11 STMN1 STRBP STT3A STYX SUCLG1 SUFU SUGCT SUZ12 SYK SYNE2 TAF15 TAOK3 TARBP1 TBC1D8B TBCD TBX3 TECPR2 TENM3 TERT

Column: 12964_2025_2281_MOESM4_ESM.xlsx-769_gene_list-Unnamed_12
Genes (56): NSD2 NSD3 TET1 TET2 TFDP1 TGFBR1 TGFBR2 TMEM126B TMEM127 TMEM132D TMEM67 TMPRSS15 TMPRSS2 TMTC4 TNFAIP3 TNFRSF14 TNFSF13B TNIK TNKS TNRC18 TOP1 TOP2B TP53 TP63 TPH1 TPM1 TRA2A TRAF7 TRIM24 TRIM25 TSC1 TSC2 TSHR TSN TTC1 TTN TUBD1 TXNDC16 TXNRD1 U2AF1 UBAP2L UBE2E3 UBE4A UBN2 UBXN7 UGT1A1 ULK2 ULK4 UPF2 USP11 USP34 UTS2 VEGFA VHL VSIG10 WDR5

Column: 12964_2025_2281_MOESM4_ESM.xlsx-769_gene_list-Unnamed_13
Genes (41): BCL2L11 BCR CHD2 CHRM3 DNAJB1 FGF10 FGF6 FLI1 NRG1 PAX3 RPS6KB1 SRY TFRC TTC6 UMPS USP9Y UTY WT1 XIAP XPC XPO1 XRCC1 XRCC2 YAP1 YLPM1 YWHAE ZBBX ZBTB40 ZDHHC17 ZDHHC20 ZMYM2 ZMYM4 ZNF195 ZNF2 ZNF280D ZNF283 ZNF367 ZNF711 ZNF805 ZNF91 ZZZ3
